Gene lists read by software from the paper's tables and supplementary files (Rummagene). Names were converted to human gene symbols, whatever the organism studied; row order is not kept.

Genes (14): BCAR1, CBX4, DNMT1, DNMT3A, DNMT3B, DNMT3L, GALR2, GAPDH, NANOG, PDLIM4, RNF2, SOX2, TUBA1C, WDR5
Column: oncotarget-05-6338-s002.xlsx-Sheet1-Supplementary_Table_1_PCR_primer_sequences
Caption: template. QRT-PCR was performed with at least three replicates. Primer sequences are listed in **Supplementary Table 1**

Genes (562): A2M, AASS, ACAD8, ACER3, ACTG2, ADCY3, ADI1, AGMAT, AHR, AIFM2, AIG1, AKAP9, ALDH16A1, ALG12, ALG8, AMT, ANKEF1, ANKRD12, ANKRD49, ANXA1, ANXA3, AP3M1, AP5S1, ARHGAP24, ARHGDIB, ARHGEF12, ARL2, ARMCX2, ARV1, ASPM, ATAD5, ATN1, BAG2, BAHD1, BAZ2B, BEX1, BEX5, BLCAP, BMPR2, BNC2, BOK, BRCC3, C11orf71, C1S, C2orf15, C4orf33, CA14, CALHM5, CAMK2D, CAPZA1, CARD6, CCDC186, CCDC32, CCN2, CCNE1, CCNE2, CCT7, CD1D, CD302, CD53, CDC25B, CDCP1, CDH9, CDK5, CDKN1B, CDON, CDX4, CENPE, CENPVL1, CEP152, CEP162, CEP290, CES1, CHPF, CHRDL1, CIMAP3, CIRSR, CKAP2L, CKMT1A, CLDND1, CLN5, CLPB, CMKLR2, CNKSR1, CNOT4, CNTN1, COBLL1, COPS4, CP, CPS1, CPTP, CREBL2, CREG1, CRIP2, CRTC3, CRYBB1, CSRNP3, CTSD, CTTNBP2, CWC22, CWF19L2, CXCL11, CXCR4, CYFIP2, CYP7B1, CYYR1, DCK, DCP1B, DEDD2, DESI1, DFFA, DHRS11, DHRS2, DMAC2, DMKN, DMXL2, DNAAF11, DNAJC12, DNAJC28, DPP4, DPP9, DTX3L, DYNC2H1, ECD, EEA1, EFNA4, EGR1, EIF2AK2, EIF2AK4, EIF3J, EIF4G3, EIF5B, ENPP5, ENTPD7, EPHA1, ESCO2, ESRP1, ETAA1, ETS1, EXD2, EXPH5, FABP3, FAM111B, FAM117B, FAM124A, FASTKD1, FASTKD2, FBXL13, FER, FGF2, FHIP1B, FHL3, FICD, FIGN, FNDC7, FOLH1, FOXRED1, FRS2, FRZB, FZD2, GALR2, GATM, GBGT1, GCA, GCC2, GLB1L2, GLT8D2, GNG11, GNPDA1, GNPDA2, GPM6A, GPR19, GPRASP2, GRB14, GRHL3, GSK3A, GSTO2, GTF2E1, H2AC12, H2BC18, H4C16, HACD4, HAND1, HAPLN1, HCFC2, HDAC8, HJURP, HLA-DMA, HLA-DPA1, HLA-DPB1, HLA-DQB1, HLA-DRA, HLA-DRB3, HLA-DRB4, HMGCS1, HSD17B6, HSPA1A, HSPA1B, HSPB8, HYKK, HYLS1, ICA1L, IDS, IFNGR2, IFT70A, IFT80, IL12RB2, IL13RA2, INPPL1, INTS14, IQSEC2, JADE2, JKAMP, KAT2A, KBTBD8, KCNA6, KCTD7, KDELR3, KDM4D, KIAA2013, KIF20B, KLF8, KLHDC8B, KLHL14, KLRB1, KNL1, L3MBTL3, LACTB, LANCL1, LCMT2, LHFPL1, LIN28A, LIPN, LMAN2L, LMO3, LPAR4, LRRC17, LRRC49, LRRCC1, LRRN3, LRRTM3, LRRTM4, LSM3, LXN, LYVE1, MAGI2, MANEAL, MAP1A, MAP2, MAP3K2, MAPDA, MARVELD2, MATK, MAVS, MBNL3, MCOLN3, MCTP2, MED20, MEF2C, MFSD1, MIS18BP1, MLF2, MME, MNS1, MOCS2, MOV10, MPV17L2, MRM1, MRPL46, MS4A3, MSMO1, MSX2, MTCL3, MTERF2, MTHFR, MTMR11, MYADM, MYB, NAB2, NAP1L2, NCK2, NDUFAF1, NDUFB3, NFIA, NFIB, NHEJ1, NIPA2, NKAPD1, NLGN1, NLK, NLRP4, NMNAT2, NOL8, NRG4, NRK, NRSN2, NT5DC1, NTS, NUCB2, ODF2L, OLFML3, OR2B6, OR52A1, OR56A4, OXTR, PABPC5, PARP14, PARP9, PATJ, PBX2, PCDH18, PCDH7, PCDHB3, PDE3A, PDK2, PEG10, PEX10, PEX11B, PEX3, PFDN1, PFKFB2, PHF11, PHTF1, PIAS1, PICK1, PIGN, PIN4, PLEKHA1, PLEKHG6, PLIN3, PLPP4, PLRG1, PODXL, POGLUT3, POLR3G, POSTN, PPIG, PPIL4, PPIP5K1, PPME1, PPP1R16B, PRTG, PSG8, PTBP2, PTH1R, PTPRU, PUS10, PYCARD, QPRT, QSER1, RAB25, RAB3A, RABL3, RAD50, RBBP6, RBIS, RBM11, RCAN3, REEP5, RIMS2, RIOK2, RMDN3, RNF217, RNF220, RNF26, RNLS, ROMO1, RPL32, RPL34, RPL36, RPL37, RPUSD2, RSKR, RXRG, S100A13, SACK1B, SAMD11, SAMD4B, SBDS, SC5D, SCAMP2, SCG3, SCG5, SCLY, SCRN3, SDC4, SDHD, SENP1, SERPINB8, SERPINB9, SERPING1, SERTAD4, SGMS2, SGO2, SKAP2, SLC16A10, SLC19A3, SLC25A19, SLC25A38, SLC25A46, SLC38A6, SLC41A1, SLC43A3, SLC44A3, SLC8A1, SMAD6, SMIM8, SNCA, SNUPN, SPAG16, SPATA2, SPICE1, SPIN4, SPINT1, SPNS1, SPP1, SPRYD4, SRD5A3, SREK1IP1, ST6GALNAC3, ST8SIA3, STAMBPL1, STAT6, STK36, STX5, SUFU, SULT1C4, SVIP, SYCP1, SYDE2, TADA3, TAF9B, TARS2, TAS2R13, TBC1D19, TCEAL4, TCEAL5, TCTN2, TEX15, TEX9, TFPI2, THBS1, THYN1, TICRR, TIMCC, TIMM10B, TIRAP, TK1, TLCD5, TM4SF18, TMBIM1, TMEM115, TMEM125, TMEM144, TMEM220, TMEM254, TMLHE, TMPPE, TMT1B, TMTC3, TNFRSF11B, TNMD, TNS1, TPR, TRAPPC3, TRIM13, TRIM21, TRIM22, TRIM5, TRIM68, TRIOBP, TRPV4, TSLIG2, TSLIG3B, TSPYL5, TTC33, TTYH2, TULP3, TVP23A, TYRO3, TYW1, TYW3, UBE4A, UBQLN2, UBXN11, UGT3A2, UGT8, ULBP3, UPF3B, USP16, USP18, USP51, USP8, VAMP8, VGLL3, VPS18, VPS29, VRTN, VWA5A, WDR5, WDR73, WDR75, XKR8, ZBTB21, ZDHHC6, ZFHX4, ZFP30, ZFP36L2, ZHX1, ZKSCAN4, ZNF100, ZNF107, ZNF121, ZNF138, ZNF142, ZNF165, ZNF17, ZNF175, ZNF24, ZNF273, ZNF281, ZNF287, ZNF302, ZNF350, ZNF37A, ZNF382, ZNF385D, ZNF431, ZNF442, ZNF480, ZNF484, ZNF493, ZNF500, ZNF518A, ZNF594, ZNF615, ZNF624, ZNF641, ZNF660, ZNF677, ZNF680, ZNF681, ZNF684, ZNF69, ZNF701, ZNF717, ZNF737, ZNF738, ZNF774, ZNF782, ZNF799, ZNF845, ZNF85, ZNF860, ZNF879, ZNF92, ZNF93, ZSCAN10, ZSCAN20, ZSWIM1, ZSWIM3, ZW10
Column: oncotarget-05-6338-s004.xlsx-siWDR5_decreased_expression-Gene_ID
Caption: microarray analysis was performed as described in [45]. Differentially expressed genes are listed in **Supplementary Table 3**

Genes (510): A2ML1, AARS1, ABCA1, ABCC4, ACAD10, ACSL1, ACY1, ADA, ADAMTS20, ADCY1, ADHFE1, ADM2, ADPRM, AGBL4, AGMO, AHNAK, AKNA, AKR1A1, ALDH1L2, ALKBH2, ALYREF, AMN1, AMPH, ANKRD11, ANKS6, ANO6, ANP32B, ANXA9, AP2S1, APPL2, APRT, ARAP3, ARGFX, ARHGAP19, ARHGAP31, ARHGAP9, ARL3, ARL4A, ARRDC4, ARSG, ASAP2, ASB13, ASNS, ATF3, ATP5MK, ATP7A, B3GALT5, BACE1, BCL7A, BEST1, BLMH, BLTP3A, BNIP3, BOD1, BRD9, C15orf61, C18orf32, C1QTNF9B, CADM2, CALB1, CALCOCO2, CAMK2G, CASTOR2, CCDC12, CCDC169, CCL26, CCM2, CCND1, CCND2, CD44, CD99L2, CDH11, CENPH, CENPV, CHAC1, CHCHD2, CHEK2, CHMP2A, CHN2, CIRBP, CKS2, CLDN16, CLGN, CLHC1, CLMN, CNR1, CNTNAP3, COL4A2, COLGALT2, COMMD1, COX19, COX6C, COXFA4, CPE, CPEB2, CPT1A, CR1L, CRISPLD2, CTH, CTNNAL1, CTNND2, CXCL12, CXorf38, CYB5R1, CYP2U1, CYP4V2, CYRIA, CYTH1, DACT1, DAGLB, DBI, DCAF10, DDIT3, DDIT4, DECR1, DENND11, DENND2A, DENND5B, DET1, DIP2C, DOCK4, DPPA3, DPY19L4, DPYSL5, DSP, DTX2, DUSP10, E2F5, E2F6, EBF3, ECI1, EFR3B, EIF1B, EIF3B, EIF3K, EIF4EBP1, EIF5, ELAC1, ELMOD1, EPHA3, EPHB2, EPS8, ERVH48-1, F3, FABP6, FAM107B, FAM120C, FAM162A, FAM221A, FAM24B, FBXW8, FGF19, FGGY, FGL1, FHDC1, FHOD3, FIBP, FJX1, FOCAD, FOSL1, FOXR2, FREM2, FST, FYN, FYTTD1, G0S2, GAGE12B, GAL, GALNT12, GAS6, GBX2, GDF15, GLI3, GNPNAT1, GOLGA6B, GPC3, GPR137C, GPR50, GPT2, GREB1L, GRK5, GSTO1, GXYLT2, H1-3, H2AC4, H2BC14, H2BC15, H3-5, H3C11, H3C2, H4C6, HEBP1, HECW1, HERPUD1, HEY2, HHIP, HINT2, HNRNPA2B1, HOMER3, HORMAD1, HPF1, HPRT1, HPS3, HSPB1, HTR1D, HYCC1, IDH2, IFITM1, IGFBP2, IGFBP7, IL17RD, IMPA2, IMPACT, IMPDH2, INHBE, INPP5F, IPCEF1, IRX1, ITGB8, IVNS1ABP, JUN, KBTBD2, KBTBD7, KIF9, KIZ, KLF11, KLF3, KLF4, KLF6, KLHDC10, KLHL2, KLHL24, L1CAM, LAMA1, LAMTOR2, LGALS1, LGALS3BP, LIPA, LMO4, LONP1, LPGAT1, LRIG3, LRP12, LSAMP, LYRM1, MAEL, MED10, MEDAG, MFAP3L, MIF, MIGA1, MLF1, MMP16, MRPL23, MTHFD2, MYCL, MYO5B, NCOA7, NDUFA1, NDUFA13, NDUFB10, NEFH, NELL2, NF1, NFE2L1, NFE2L3, NGDN, NIBAN1, NID1, NKAIN1, NKX6-1, NLRP7, NME2, NME3, NMRAL1, NR5A2, NRIP3, NRP1, NSMAF, NSMCE1, NT5C3A, NUDCD3, NUDT5, NUPR1, OARD1, OC90, ODAD4, OPN3, OSBPL1A, P2RX4, P4HA2, PAAF1, PAPSS1, PARL, PARP12, PCBP4, PCDH19, PCDHA11, PCK2, PDAP1, PDCD4, PDE10A, PDE1B, PDE5A, PDGFRL, PDLIM1, PELI1, PER3, PFKFB3, PHGDH, PHLDA1, PIGZ, PIH1D1, PIK3AP1, PITPNM2, PKIA, PLAAT3, PLAAT4, PLEKHG1, PLEKHO1, PLIN2, PLLP, PLXNA2, PLXNC1, PMAIP1, POLG2, POLR2G, POLR2I, POLR3H, PPP1R17, PPP1R3B, PPP2R5C, PREX1, PRPSAP1, PRPSAP2, PSAT1, PSMA6, PSME2, PSPH, PSTK, PTCH1, PTPDC1, PTPN12, PTPN13, PTPRB, PTPRJ, PTTG1, PWP2, PXMP2, QDPR, RAB24, RAB4A, RAP1GAP2, RAP2B, RARRES2, RASD1, RASSF4, RBFA, RBP1, RECK, REEP1, REEP6, RET, RGMB, RGS16, RHOF, RIMS3, RIN2, RNASET2, RND3, RNF122, RNF130, RNF144A, RNF145, RNF182, RNF216, RPA3, RPL21, RPS12, RPS13, RPS20, RPS25, RPS29, RPS6KA2, RPS6KA5, S100A16, SAMHD1, SAR1B, SCN4A, SDK1, SEMA4A, SEMA5A, SERPINA11, SERPINI1, SESN2, SFRP1, SFRP2, SFXN1, SGCG, SGMS1, SH3PXD2A, SHMT2, SIPA1L2, SLC1A4, SLC35F1, SLC37A3, SLC5A9, SLC66A3, SLC6A9, SLC7A1, SLC7A11, SLC7A5, SMIM14, SMOX, SMYD3, SNAPC5, SNCAIP, SNRPD2, SNRPD3, SNX10, SNX24, SOHLH2, SOWAHD, SOX21, SPATA33, SPINK1, SPMIP5, SREBF1, ST3GAL1, ST3GAL3, ST8SIA2, STC2, STK32A, STMN2, STN1, STX10, STX16, STX8, STYXL1, SULF2, SULT4A1, SURF1, SVIL, TAC1, TACC2, TAF7L, TAGLN3, TBC1D8, TBCA, TBCD, TES, TFAP2C, THAP8, THNSL1, THSD7A, TMEM116, TMEM126A, TMEM154, TMEM184A, TMEM186, TMEM255A, TMEM267, TMEM268, TMPRSS11E, TMSB15A, TMSB4X, TNFRSF10B, TNS3, TOP1MT, TOR3A, TP53INP1, TRAPPC2, TRIB2, TRIB3, TRIM60, TRPV1, TSC22D3, TSEN15, TSPAN13, TSPAN5, TTC39B, TTLL1, TUBA1A, TUBE1, TUFM, TXNDC17, TXNIP, ULBP1, UNC93A, UQCRH, USE1, UXT, VEGFA, VHL, VLDLR, VPS28, WASF1, WASF3, WSCD1, WWC3, XPOT, XYLT1, YEATS4, YKT6, ZC3H6, ZFAND3, ZNF157, ZNF451, ZNF521, ZP3
Column: oncotarget-05-6338-s004.xlsx-siWDR5_increased_expression-Gene_ID
Caption: microarray analysis was performed as described in [45]. Differentially expressed genes are listed in **Supplementary Table 3**

Genes (443): A2M, AAMP, AAR2, AASS, ABHD17A, ACAD8, ACER3, ACOXL, ADAMTS1, ADCY2, AHR, AJAP1, AK4, AKAP9, ALDH16A1, ALG8, ANAPC2, ANKRD49, ANKRD52, ANXA1, ANXA3, AP1S3, ARHGAP18, ARHGAP24, ARHGDIA, ARHGEF12, ARHGEF5, ARMC6, ARRB1, ASPM, B3GALT1, B3GALT5, B3GNT5, BAG2, BAG3, BAZ2B, BID, BNC2, BOK, BRCC3, C2orf69, CALB1, CALHM5, CAMK2D, CAPZA1, CARD6, CASP2, CCDC150, CCDC186, CCDC32, CCDC86, CD1D, CD320, CDC25A, CDCP1, CDH6, CDK12, CDX4, CENPE, CEP152, CERS6, CHORDC1, CHST8, CKAP2L, CLDND1, CLEC6A, CMKLR2, CNOT4, COPS4, CORO2B, CPNE4, CRTC2, CRYBB1, CSNK2A3, CSRNP3, CWF19L2, CXCL11, CXCR4, CXXC5, CYB5A, DAB2, DCK, DCLK1, DCUN1D3, DDAH1, DDIAS, DDX10, DDX23, DEDD2, DEFB114, DHCR7, DHDDS, DHRS2, DIPK1B, DLAT, DNAJA1, DNAJB9, DNM3, DPP4, DPP9, DTNA, DTX3L, DUSP6, EDIL3, EDNRB, EEA1, EED, EGR1, EIF5B, ELOVL6, ENC1, ENPP5, ENTREP1, EPCAM, EPHA7, ESCO2, ETS1, FAAH2, FAM111B, FAM117B, FAM124A, FASTKD1, FAT4, FBXL14, FKBP4, FLI1, FLT1, FNTB, FOS, FOXB2, FRS2, FUT4, FZD2, GABBR1, GABRA5, GALR2, GCC2, GCNT2, GJA1, GLRA2, GPM6A, GRB14, GRIA1, GRWD1, GUCY2C, HACD3, HAND1, HAPLN1, HAS3, HCCS, HCFC1, HDAC8, HES1, HJURP, HLA-DPB1, HLA-DQB1, HLA-DRA, HLA-DRB4, HMGCS1, HPGD, HSPA1A, HSPA1B, HSPA8, HTR7, HYLS1, ID3, IER3, IL1RAPL1, ILK, INCENP, INO80D, INSIG1, IQSEC2, ITFG2, ITM2A, JADE2, JKAMP, KBTBD8, KCNA6, KCND2, KCNRG, KCTD7, KDELR3, KDR, KIAA2013, KIF14, KIF18A, KIF20A, KIF20B, KIFBP, KITLG, KLHL14, KLHL4, KNL1, KRT8, LACTB, LAMP5, LANCL1, LHX2, LIPN, LMBRD1, LMO3, LRFN5, LRRC17, LRRC49, LRRN3, LRRTM3, LRRTM4, LSM3, LTN1, LXN, LYVE1, MAFB, MAML2, MANEAL, MAP1A, MAP1S, MAP2, MAT2B, MCTP2, MED17, MIDN, MKI67, MLF2, MLLT11, MME, MPPED2, MPV17L2, MRPL36, MRS2, MSMO1, MTHFR, MVD, MVK, MYD88, NAB2, NAP1L2, NBL1, NCDN, NCK2, NDUFB3, NECAB1, NECAP1, NELFB, NETO2, NFIB, NFYA, NIPAL1, NOL6, NQO1, NR4A2, NRG4, NRIP1, NRK, NTS, OAZ2, OR2B6, OR52A1, PARM1, PCDH11X, PCDH18, PCDHB3, PCSK5, PDE12, PDE4B, PDGFD, PDPR, PDZD2, PDZD4, PEX10, PFDN1, PHKA1, PHTF2, PIAS1, PIAS2, PICK1, PIP5K1B, PLCL2, PLEKHG3, PLIN3, PLK2, PLSCR3, PLXDC2, POLR3G, POSTN, PPIG, PPME1, PPP1R16B, PPRC1, PPT2, PRMT2IP, PRXL2B, PSG8, PTBP1, PTPA, RAB25, RAB35, RAB38, RAB3A, RABGEF1, RAD18, RASL11B, RBBP6, RBMS3, RDH11, REEP5, RIMS2, RIOK2, RIPOR2, RMDN3, RND3, RNF111, RNLS, ROMO1, RPUSD2, RSF1, RXRG, RYR2, RYR3, SACK1B, SACK1D, SAMD4B, SBDS, SC5D, SCFD2, SCG3, SDF2L1, SDHD, SEMA3A, SEMA7A, SEMG1, SGMS2, SGO2, SHC3, SHROOM3, SLC16A10, SLC16A9, SLC19A1, SLC22A23, SLC22A3, SLC25A19, SLC25A38, SLC39A10, SLC41A1, SLC8A1, SLC9A7, SLCO3A1, SMYD2, SNX9, SORBS2, SPATS2L, SPIN4, SPP1, SPRY4, ST7, ST8SIA3, STRA6, SUFU, SULT1C4, SVIP, TAS2R10, TDRP, TENT5C, TFPI2, TFRC, TGFBR2, THBS1, THBS2, THRSP, THY1, THYN1, TICRR, TK1, TLK1, TM4SF18, TMEM109, TMEM115, TMEM177, TMEM214, TMEM266, TMEM43, TMPPE, TNMD, TP53BP1, TPRG1L, TRAF4, TRAFD1, TRIM13, TRIM21, TRIM22, TRIM5, TSLIG3A, TSLIG3B, TULP3, TWF1, TYRO3, TYW1, TYW1B, UBE2Z, UBQLN2, UBR3, UGT8, USP3, USP44, VAMP1, VAMP3, VPS18, VRTN, VSNL1, WDCP, WDR74, WDR75, WSB2, XKR8, YWHAG, YWHAH, ZBTB33, ZNF107, ZNF138, ZNF142, ZNF143, ZNF165, ZNF175, ZNF215, ZNF273, ZNF281, ZNF350, ZNF431, ZNF442, ZNF480, ZNF484, ZNF486, ZNF680, ZNF721, ZNF74, ZNF799, ZNF92, ZNFX1, ZSCAN10, ZSWIM1, ZSWIM3, ZSWIM4, ZYX
Column: oncotarget-05-6338-s004.xlsx-siEED_decreased_expression-Gene_ID
Caption: microarray analysis was performed as described in [45]. Differentially expressed genes are listed in **Supplementary Table 3**

Genes (671): AARS1, ABAT, ABCA1, ABR, ACAD10, ACAD11, ACSM3, ACSS3, ADA, ADAMTS9, ADHFE1, ADM2, ADPRM, AGA, AGBL4, AGMO, AGO4, AKAP3, AKNA, ALDH1L2, ALKBH2, ALPK1, ALPL, ALYREF, AMBN, AMN1, AMOT, AMPD3, AMPH, AMY2B, ANAPC16, ANKRD11, ANKRD27, ANKS6, ANP32B, ANXA9, AP2S1, AP3M2, APLF, APOBEC3B, APPL2, ARAP3, ARHGAP9, ARID5B, ARL4A, ARL4C, ARL4D, ARSG, ASAP2, ASNS, ASS1, ATF3, ATF5, ATP5MK, ATP6V1E2, B4GALT6, BACE1, BBS2, BCAS3, BCHE, BCL6, BEST1, BFSP1, BLTP3A, BLVRB, BMAL1, BOD1, BRI3, BST2, C15orf61, C17orf75, C19orf73, C1RL, C1orf21, C20orf96, C3, C7orf25, CALB2, CALCOCO2, CAMK2G, CAPN6, CARF, CCDC122, CCDC15, CCDC167, CCDC169, CCDC59, CCM2, CCND2, CD99L2, CDC42EP1, CDH9, CDK5RAP3, CDKN2A, CDPF1, CEBPB, CEBPG, CENPA, CENPV, CEP120, CEP19, CFAP36, CFAP97, CHAC1, CHD3, CHMP2A, CHN2, CIRBP, CLDN16, CLGN, CLHC1, CLMN, CNKSR3, CNR1, CNTNAP3, COLGALT2, COMMD1, COX15, COX19, COX6C, CPEB2, CRABP2, CREB3L1, CREB5, CREM, CST3, CTDSP2, CTH, CTIF, CYP26A1, CYP2R1, CYP2U1, CYP4V2, CYRIA, CYTH1, DAGLB, DCAF10, DCUN1D2, DDIT3, DDIT4, DENND11, DENND5B, DEPDC4, DEPP1, DEPTOR, DGAT2, DHRS3, DHTKD1, DISP1, DLK1, DNAH14, DNALI1, DNASE2, DNM1, DNMT3L, DNPH1, DOCK11, DPH5, DPPA3, DPY19L1, DPYSL5, DSEL, DSP, DUS4L, E2F5, EDNRA, EFHD1, EIF1B, EIF2S2, EIF3K, EIF4EBP1, ELAC1, ELAPOR1, EML1, ENO2, ENOX2, EPHB2, EPHX2, EPM2A, EPOP, EPS15, ERMARD, ERP29, ERVH48-1, EXOSC8, EXTL1, F8, FABP6, FAM107B, FAM120C, FAM149B1, FAM161A, FAM20A, FAM221A, FAM24B, FBLN1, FBXO4, FBXW8, FEZ1, FGF11, FGF19, FGFBP3, FGL1, FHOD3, FIGNL2, FITM2, FKBP9, FLRT3, FMNL3, FOCAD, FOXR2, FST, FUT8, FYN, FYTTD1, G0S2, GAA, GAB2, GABPB2, GABRE, GADD45G, GALC, GALNT12, GARIN1B, GDF15, GDPD1, GEM, GFRA2, GINS2, GIP, GJB7, GKAP1, GLB1L, GLI1, GLIPR2, GNAO1, GNAZ, GNG7, GNPNAT1, GPC3, GPR137C, GPT2, GPX8, GRAMD1C, GRAP, GREB1L, GRHL3, GSDMB, GSDME, GSTA4, H1-10, H1-2, H1-3, H2AC14, H2AC4, H2BC15, H3C11, H3C2, H4C6, H6PD, HAUS2, HAUS4, HAX1, HEBP1, HERPUD1, HERPUD2, HFM1, HHIP, HHIPL2, HIBADH, HINT2, HLCS, HMGCL, HNRNPA2B1, HOMER2, HORMAD1, HPS3, HTR1D, ICA1, IDH2, IDNK, IFI16, IFI30, IFITM1, IFT20, IFT38, IFTAP, IGFBP5, IGFBPL1, IGSF3, IL10RB, IMPA2, IMPACT, ING4, INHBE, INPP5F, IRF4, ITGA5, ITGB4, ITGB8, JDP2, KBTBD7, KCNG1, KCNK12, KCTD16, KHK, KIF9, KLF11, KLF6, KLHDC10, KLHDC9, KLHL12, KLHL24, KLRG1, KMT5A, KRABD2, KRAS, KRCC1, LAMA1, LAMP3, LAMTOR2, LEFTY2, LGALS1, LGALS3BP, LIPA, LIPH, LIX1, LONP1, LONRF1, LPGAT1, LPIN1, LRATD2, LRRC8D, LSAMP, LSP1, LTBP1, LYRM1, MAL2, MAOA, MAPRE3, MATCAP2, MBNL3, MED10, MEGF9, MEIOB, MEIS2, METTL6, MFAP3L, MIA2, MIGA1, MINDY4, MIPOL1, MITF, MKX, MLF1, MOCOS, MORN4, MPHOSPH8, MPP1, MRPL10, MRPL23, MT1E, MTCL2, MTHFD2, MYCL, MYO5B, MYOF, NAV3, NCOA7, NEK9, NFE2L1, NFE2L3, NGDN, NHSL1, NIBAN1, NIPAL2, NKAIN2, NLRP7, NMRAL1, NOD1, NRP1, NSMCE1, NSUN6, NSUN7, NT5C3A, NTAQ1, NUDT7, NUPR1, OARD1, ODAD4, OPN3, OR6K6, OSBPL1A, P4HA2, PAAF1, PADI3, PAIP2B, PAK3, PALB2, PARP16, PCBD1, PCBP3, PCBP4, PCDHB15, PCK2, PCYOX1L, PDAP1, PDCD4, PDGFRL, PDLIM1, PDRG1, PGA3, PGA4, PGA5, PGLS, PHGDH, PHYKPL, PI4K2B, PIGV, PIGX, PIGZ, PIH1D1, PKDCC, PLAAT3, PLAAT4, PLAC1, PLAU, PLEKHG1, PLIN2, PLXNC1, PNPLA3, POFUT2, POLI, POLR2J, POU6F1, PPFIBP2, PPIL6, PPM1E, PPP1R3B, PPP2R5C, PRIM1, PRIMPOL, PRKCH, PROCR, PRODH, PRPSAP1, PRPSAP2, PRSS8, PRTFDC1, PRTG, PSAT1, PSME1, PSME2, PSPH, PTCH1, PTPDC1, PTPN13, PXK, PXMP2, PYROXD1, QPCT, RAB15, RAB29, RAB39B, RAB3D, RAD23A, RAP2B, RARRES2, RASD1, RASSF4, RCOR2, REEP1, REEP2, REEP6, RENBP, RET, RGMB, RGS10, RGS16, RHBDD1, RHBDD2, RHOBTB3, RHOF, RIMS3, RIN2, RMND5A, RNF122, RNF125, RNF130, RNF144A, RNF145, RNF157, RNF170, RNF187, RNF2, RNF213, RP9, RPA3, RPL27, RPS12, RPS13, RPS25, RPS29, RPS6KA2, RPS6KA5, RRAGC, RRAS, SANBR, SAR1B, SCD, SCMH1, SCN4A, SCP2, SCUBE2, SDK1, SELENBP1, SEMA3E, SEMA4A, SEPSECS, SERPINB1, SERPINF1, SESN2, SESN3, SGCG, SGK3, SH3BGRL2, SH3PXD2A, SHMT2, SHOX, SLC13A4, SLC16A13, SLC1A4, SLC25A16, SLC34A2, SLC35D4, SLC35F1, SLC37A3, SLC43A1, SLC47A1, SLC50A1, SLC5A9, SLC66A3, SLC6A9, SLC7A1, SLC7A11, SLC7A2, SLC7A5, SLIT1, SLITRK2, SMAGP, SMIM14, SMIM19, SMYD3, SNAPC5, SNRPD2, SNRPD3, SNX10, SNX24, SOAT1, SOHLH2, SORCS1, SOX21, SPINK1, SPMIP5, SPTLC2, SREBF1, SSU72, ST3GAL3, ST6GALNAC2, STC2, STK32A, STMN2, STN1, STOM, STOX1, STX16, STX17, STX8, STYXL1, SULF2, SULT4A1, SV2B, SYN3, TAC1, TAC3, TADA2A, TAF13, TBC1D5, TBX15, TCN2, TCTN1, TET3, TFAP2C, TGIF1, THAP1, THBS4, THNSL2, THPO, THRB, THSD7A, TIAM2, TIMP3, TMC5, TMCC3, TMEM106C, TMEM116, TMEM126A, TMEM154, TMEM186, TMEM255A, TMEM267, TMEM268, TMEM37, TMEM88, TMPRSS11E, TMSB15A, TMSB4X, TNFRSF10B, TNNT1, TP53INP1, TRAPPC2, TRDMT1, TRIB3, TRIM45, TRIM60, TRMT10B, TRPV1, TSC22D3, TSEN15, TSPAN18, TSPAN31, TSPAN33, TSPAN7, TST, TTLL1, TUBE1, TXNDC17, TXNIP, ULBP1, UXT, VEGFA, VHL, VLDLR, WARS1, WASF3, WIPF1, WIPI1, WNT5A, WWC3, XK, XPOT, XYLT1, YBX2, YEATS4, YKT6, YPEL1, YPEL2, ZBTB38, ZC3H12B, ZC3H6, ZFAND1, ZFAND3, ZMAT3, ZNF18, ZNF239, ZNF32, ZNF512, ZNF521, ZNF814, ZNF844, ZYG11A
Column: oncotarget-05-6338-s004.xlsx-siEED_increased_expression-Gene_ID
Caption: microarray analysis was performed as described in [45]. Differentially expressed genes are listed in **Supplementary Table 3**

Genes (659): A2M, AAAS, AAR2, AASS, ABHD17A, ACAD8, ACER3, ACLY, ACO2, ACTG2, ADAMTS1, ADAMTS12, ADI1, AHCTF1, AHR, AKAP9, AKNAD1, ALCAM, ALDH16A1, ALG12, ALG8, AMD1, AMER1, ANGPTL1, ANKRD12, ANKRD49, ANXA1, AP1S3, APC, APOE, ARHGAP18, ARHGAP24, ARHGAP36, ARHGDIA, ARHGEF12, ARHGEF26, ARMC6, ASPM, ATAD5, ATF7IP, ATP5MC1, ATP6V0A1, ATRX, B3GNT5, BAG2, BAHD1, BAZ2B, BCS1L, BDP1, BID, BMPR2, BNC2, BRCC3, BRD8, BRI3BP, BSCL2, BUB1, BUB1B, C1S, C2orf69, CA8, CALHM5, CAMK2D, CAPNS1, CAPZA1, CARD6, CASP2, CBX1, CCDC150, CCDC186, CCDC32, CCDC77, CCDC82, CCDC86, CCDC88A, CCN2, CCNE2, CD163L1, CD1D, CD2BP2, CD320, CDCA3, CDH10, CDH9, CDK12, CDON, CEMIP2, CENPE, CENPF, CENPI, CENPVL1, CEP152, CEP170, CERS6, CHEK1, CHORDC1, CHPF, CHRNA5, CHST6, CILK1, CKAP2L, CLCN6, CLDN6, CLDND1, CLEC6A, CLK1, CMKLR2, CNOT4, COBLL1, COPS4, CP, CREG1, CRISPLD1, CRYBB1, CSRNP3, CTSC, CTSV, CTTNBP2, CWF19L2, CXCL11, CXCR4, CXXC5, CYB5A, CYP2D7, DAB2, DCK, DCLK1, DCUN1D3, DDHD1, DDIAS, DDX10, DDX23, DEDD2, DHCR24, DHCR7, DHDDS, DHRS2, DHX37, DIAPH1, DIDO1, DIPK1B, DIPK2A, DLAT, DLGAP5, DNAJA1, DNAJC12, DNAJC2, DNAJC25, DNM3, DNMT3B, DNTTIP2, DPF1, DPP4, DPP9, DSCAM, DUSP6, EEA1, EED, EFNA4, EGR1, EID1, EIF2A, EIF5B, ELOVL6, EMSY, ENC1, ENPP5, EPHA7, EPM2AIP1, ESCO2, ETS1, EXPH5, FAAH2, FABP3, FAM111B, FAM117A, FAM117B, FAM124A, FANCM, FARSA, FASTKD1, FASTKD2, FAT4, FDFT1, FER, FIGN, FKBP4, FLT1, FNDC7, FNTB, FOS, FOXB2, FOXO4, FRS2, FRZB, FUT4, FZD2, GABBR1, GABRA5, GABRB3, GCC2, GCNT2, GDF3, GJA1, GJD2, GLRA2, GLS, GNPDA1, GRAMD1B, GRB14, GRPR, GRWD1, GSK3A, GUCY2C, H2AC12, HACD3, HAPLN1, HAS3, HCCS, HCFC1, HDAC8, HES1, HIVEP1, HJURP, HLA-DPB1, HLA-DQB1, HLA-DRA, HMGCS1, HNRNPA0, HNRNPR, HPGD, HSP90B1, HSPA1A, HSPA1B, HSPA8, HSPBP1, HTR7, HYCC2, HYLS1, ID3, IDI1, IER3, IL1RAPL1, ILK, INCENP, INO80D, INSIG1, INTS6, INTS6L, IQGAP2, IQSEC2, ITFG2, ITGB1BP2, ITM2A, ITPRID2, JADE2, JKAMP, KAT2A, KBTBD8, KCNA6, KCND2, KCNRG, KCTD7, KDR, KHDC4, KIAA2013, KIF14, KIF18A, KIF20A, KIF20B, KIF5B, KLHL18, KLHL4, KLRB1, KMT2A, KNL1, KRT18, KRT8, LACTB, LANCL1, LCMT2, LDHA, LDLR, LEMD3, LEO1, LHFPL6, LIPN, LMBRD1, LMO3, LPAR4, LRRC17, LRRN1, LRRN3, LRRTM3, LRRTM4, LSM3, LSS, LTN1, LXN, LY6G5B, LYVE1, MAD2L1, MAGI2, MAML2, MANEA, MANEAL, MAP1A, MAP2, MAP6D1, MARS2, MAS1, MAT2A, MAT2B, MED17, MED31, MEF2C, MEPCE, MGAT4C, MICA, MIDN, MIS18BP1, MKI67, MLF2, MLLT11, MME, MPHOSPH10, MPV17L2, MRPL36, MRPL49, MS4A3, MSMO1, MTHFR, MVD, MVK, MYB, MYCN, MYD88, NAA15, NAALAD2, NAB2, NACC1, NAP1L2, NAP1L3, NCDN, NCK2, NDUFA2, NDUFAF5, NDUFB3, NECAB1, NELFB, NETO2, NFIB, NFYA, NIPA2, NIPAL1, NLGN1, NLGN4X, NLRP2, NLRP4, NNAT, NOL6, NPAT, NQO1, NR4A2, NREP, NRG4, NRIP1, NSMF, NTS, NXF1, OAT, OAZ2, OR2B6, OR52A1, PABPC4, PABPC5, PAICS, PALMD, PANX1, PARM1, PCDH11X, PCDH18, PCDH7, PCDHB16, PCDHB2, PCDHB3, PCDHB5, PCSK5, PCYT1A, PDE12, PDE3A, PDGFD, PDZD2, PDZD4, PEAK1, PEG10, PEX10, PFDN1, PGM2, PHTF1, PIAS1, PIAS2, PIF1, PIK3R1, PIK3R3, PIM2, PIMREG, PIP5K1B, PLA2G15, PLA2G2C, PLAG1, PLEKHG3, PLIN3, PLXDC2, PODXL, POLR2F, POLR3G, POLR3K, POP1, POSTN, POU2F1, PPIG, PPM1H, PPME1, PPP1R16B, PPRC1, PPT2, PRDM10, PRKAR2B, PRMT2IP, PRNP, PRORP, PRPF40A, PSEN2, PSG4, PSG8, PSMF1, PTBP2, PTDSS1, PTMA, PTPA, PTPRZ1, PTS, QPRT, QSER1, RAB25, RAB30, RAB3A, RAD18, RANBP2, RASL11B, RBBP6, RBIS, RBM19, RBMS3, RC3H1, REEP5, RIF1, RIOK2, RIPOR2, RMDN2, RMDN3, RND3, RNF2, RNLS, ROMO1, RPL27A, RRAGD, RRM2B, RRP9, RSF1, RSKR, RXRG, RYR2, RYR3, SACK1B, SACK1D, SACM1L, SAMD4B, SATB2, SC5D, SCAF11, SCFD2, SCG3, SDC4, SDF2L1, SDHD, SEMA3A, SEMA7A, SERPINH1, SERTAD4, SF3A1, SF3A3, SFPQ, SFRP2, SGMS2, SGO2, SHC3, SHROOM3, SKP2, SLC16A10, SLC19A2, SLC22A23, SLC24A2, SLC25A19, SLC25A38, SLC38A12, SLC39A10, SLC41A1, SLC7A8, SLC8A1, SMC4, SMYD2, SNAI2, SNX2, SON, SORBS2, SOX4, SPATS2L, SPIN4, SPMIP10, SPRY4, SPRYD4, SQLE, SRSF2, SSX3, ST6GALNAC3, ST7, ST8SIA3, STARD4, STC1, STS, SUFU, SULT1C4, SUOX, SVIP, SYDE2, TAS2R10, TAS2R13, TAS2R20, TAS2R46, TDRP, TENT4B, TENT5C, TET2, TFPI2, TFRC, TGFBR2, THBS1, THBS2, THY1, THYN1, TICRR, TIMM10B, TIMM8B, TIMP2, TK1, TM4SF18, TMED9, TMEM109, TMEM115, TMEM214, TMEM50B, TMEM87A, TMPPE, TMT1B, TNFAIP6, TNFRSF11A, TNFRSF13B, TNMD, TPI1, TPR, TPRG1L, TRAF4, TRAPPC3L, TRERF1, TRIM13, TRIM21, TRIM22, TRIM5, TRIP11, TRMT10C, TROAP, TRUB2, TSLIG3A, TSLIG3B, TUBB3, TULP3, TWF1, TYW1, TYW1B, UACA, UBAP2L, UBE2W, UBQLN2, UBR3, UGT8, UIMC1, UQCRB, USP15, USP16, USP3, USP44, USP8, VAMP1, VAMP3, VCL, VGLL3, VKORC1L1, VPS18, VRTN, VSNL1, WDCP, WDFY2, WDR75, WDR77, WSB2, XKR8, YWHAG, ZBTB33, ZFC3H1, ZGRF1, ZHX1, ZNF107, ZNF121, ZNF138, ZNF141, ZNF142, ZNF143, ZNF165, ZNF17, ZNF175, ZNF215, ZNF273, ZNF281, ZNF431, ZNF442, ZNF443, ZNF480, ZNF483, ZNF486, ZNF492, ZNF493, ZNF654, ZNF680, ZNF682, ZNF684, ZNF69, ZNF708, ZNF721, ZNF737, ZNF74, ZNF799, ZNF845, ZNF92, ZNF93, ZNFX1, ZSCAN10, ZSWIM1
Column: oncotarget-05-6338-s004.xlsx-siRNF2_decreased_expression-Gene_ID
Caption: microarray analysis was performed as described in [45]. Differentially expressed genes are listed in **Supplementary Table 3**

Paper: PMC4171634 (part 1 of 7)
